Paper: PMC7039967
Source: Rummagene, which extracts columns of genes from supplementary tables. Genes are given as human symbols even where the study used another organism, and not in the table's order.

Column: 41598_2020_Article_60025.nxml--HGNC_SYMBOL; 41598_2020_Article_60025.nxml--ENSEMBL_ID
Caption: of biopsies from patients clinically diagnosed with IHs in the proliferative phase (less than **6**)  TaqMan Gene Expression AssaysEPAS1LASP1SLC25A23MYO1BALDH1A1PPLACTB
Genes (5): LASP1 MYO1B ALDH1A1 EPAS1 SLC25A23

Column: 41598_2020_Article_60025.nxml--Gene_Symbol
Caption: of biopsies from patients clinically diagnosed with IHs in the proliferative phase (less than **6**)  TaqMan Gene Expression AssaysEPAS1LASP1SLC25A23MYO1BALDH1A1PPLACTB
Genes (7): ACTB EPAS1 ALDH1A1 LASP1 MYO1B PPL SLC25A23
